Source: Rummagene, which extracts columns of genes from supplementary tables. Genes are given as human symbols even where the study used another organism, and not in the table's order.

Genes (12): AMFR GAPDH MARCHF6 NPLOC4 RAD23A SEL1L SELENOS STUB1 SYVN1 UBXN4 UFD1 VCP
Column: ppat.1000869.s001.doc-0-Controls
Caption: cells were treated with siRNAs directed to eighteen proteins that mediate various ERAD steps (**Table S1**)  Cellular factors targeted in the siRNA screen.(0.06 MB DOC)  Click here for additional data file

Paper: PMC2861688
